Gene lists read by software from the paper's tables and supplementary files (Rummagene). Names were converted to human gene symbols, whatever the organism studied; row order is not kept.

Genes (13): GAPDH, TENM4, ATP2A1, GPR171, CC2D1B, OPHN1, UAP1, PPM1F, TANGO2, CFAP221, TMEM253, CPNE3, MYOM2
Column: jcm-09-00358.nxml--Genes
Caption: down-regulated genes were finally selected based on a fold-change of 1.5 (Table 2 and **Table 3**)  RNA sequencing results: 20 downregulated genes after mechanical stimulus in the periodontal ligament (fold-change ≤ −1.5)ITCHARL14EPRFX1PLEKHH1EHBP1L1PIGQASPGBOD1L1PTPN12USH1CMYOM2PRR11CCDC91PPM1FPCDP1TSPAN8RCCD1ATP2A1GPR171RP1-34H18.1

Paper: PMC7073659
